Paper: PMC9250274
Gene lists read by software from the paper's tables and supplementary files (Rummagene). Names were converted to human gene symbols, whatever the organism studied; row order is not kept.

Column: 12933_2022_1559_MOESM3_ESM.docx-0-Variable
Caption: FDR < 0.05: Galectin-4 (Gal-4) and insulin-like growth factor-binding protein 1 (IGFBP-1) (Additional file **3**)  Additional file 3: Table S3. False discovery rate (FDR) detection of all 92 proteins included in the analyses
Genes (73): SCGB3A2, CCL16, CTSD, AXL, PCSK9, TIMP4, CD163, CXCL16, EPHB4, CCL2, CCL15, PLAUR, CASP3, IL1R1, SFTPD, ITGB2, CHIT1, EGFR, PRTN3, TRAP, IL1R2, TFPI, DLK1, KLK6, MMP9, CCL22, TNFRSF14, LTBR, AZU1, TNFRSF1B, MMP3, SPON1, PGLYRP1, IL17RA, FABP4, CCL24, MB, PECAM1, ANPEP, IGFBP7, COL1A1, CDH5, PON3, MMP2, FAS, RETN, IGFBP1, GDF15, SPP1, CPB1, ICAM2, TFF3, MEPE, TREML2, RARRES2, CPA1, TNFSF13B, PI3, CNTN1, CSTB, CD93, GRN, CHI3L1, IL6R, TNFRSF1A, TNFRSF10C, HSPG2, ALCAM, CTSZ, SELE, MPO, TNFRSF11B, SELP
